Paper: PMC11804304
Gene lists read by software from the paper's tables and supplementary files (Rummagene). Names were converted to human gene symbols, whatever the organism studied; row order is not kept.

Column: ALL-80-578-s001.docx-1-Gene
Genes (6): BIRC3, ENDOG, HLA-DQA2, ICOSLG, REL, XIAP
